Gene lists read by software from the paper's tables and supplementary files (Rummagene). Names were converted to human gene symbols, whatever the organism studied; row order is not kept.

Genes (324): LRCH4, WDR1, ANXA6, RFC5, DEK, HNRNPK, RTCB, LSM8, CENPV, SMNDC1, HMGB2, UBR5, SRSF3, CIRBP, MBD2, DDX41, SRPRB, ERH, RPRD2, RBM26, PELP1, PPIH, NOP9, SRSF1, TLN1, STRN4, CBX3, TOP2A, DR1, RAN, ALDH2, FOXO1, NUFIP2, WBP11, DDX27, TXLNA, HELLS, DDX47, ITIH2, NSD2, MDC1, PCBP1, COPA, PRDX1, HNRNPF, HSPB8, SARNP, MCM5, MAP2, DDB1, LARP4, SCN2A, MYO1E, CALM2, SYK, TERF2, EEF2, SF3B4, FXR1, UQCRC2, HPF1, ALYREF, KIF2A, NPM1, PPP1CB, RFC4, PTBP1, THOC2, RBM25, FRG1, PAF1, DDX3X, ASH2L, LTV1, MCM4, FLII, BOP1, CAAP1, AP2B1, RBM5, CPSF7, FUS, HMCES, PLRG1, RAD21, PHIP, SAFB, MCM3, ASF1B, CDV3, WBP4, MECP2, CCAR2, DNMT1, POLDIP3, NEIL1, WDR12, TKT, CDK1, PCNP, RPAP3, DKC1, FLNA, NEDD1, CEP55, TUFM, MAP1S, THOC1, TOMM34, PNKP, NSD3, RALY, HDGF, WDR33, IWS1, PHB2, MSH6, U2AF1, TOE1, MAP4K1, SMC4, SRSF5, GIT2, RBM22, WIPF1, MCM7, WDR75, DDX6, VASP, PUF60, LSM3, RTF1, SRRM1, ABCF1, KPNB1, SNRPD2, SMC5, EEF1G, UBAP2, CAPZB, MARK2, DHX9, RAD50, PGAM5, ERI1, DOCK2, TBL3, MBD4, AHCTF1, AATF, COPB2, IKZF3, BANK1, THOC6, RCC1, WDHD1, SPAG1, BCAS2, LSP1, MTDH, G3BP2, GPX1, PDS5A, CMC1, EIF3C, TOP1, PRPF31, WAS, TRIP12, HNRNPC, AHCY, TOP2B, ASF1A, MSH2, KRR1, STRN3, PHF6, CD2AP, NSUN2, H2AZ2, LARP1, MYL4, NONO, KIF22, LBR, SFPQ, CCT6A, EMG1, NOP2, AP2A1, RPN1, DOCK8, VPS72, MPHOSPH10, NMT1, RBM39, MTA2, VRK1, GIT1, FEN1, EIF3A, DFFA, ARAP1, GFPT1, ATP5MG, DDX5, CDK9, CHERP, RACK1, SENP7, HNRNPL, NCOA5, PSPC1, PML, TCEA1, HSPA9, HNRNPM, ILF2, MORC3, RFC1, SF3B3, NVL, PABPN1, SASH3, PPP1CA, EWSR1, UBQLN2, CDC5L, RRP1, UBTF, VDAC1, CDC73, NAA40, REPS1, CPSF2, RSRC2, BMP2K, RFC2, NUSAP1, PABPC1, APEX1, G3BP1, SND1, RBM17, SF3B1, SUZ12, SMC2, LDHA, U2SURP, BAZ1A, RBM27, ARPC4, CCM2, SUGP1, LRCH1, UFL1, SF3A3, TPR, OGT, RPF2, U2AF2, INPP5D, MAK16, CDC40, ITGAM, EED, PYHIN1, PDCD4, ELMO1, CCAR1, DDX1, PLCG2, HM13, IRAG2, DDX50, DDX18, CPSF6, TMOD3, MRE11, EZH2, EIF3D, RCC2, RFC3, CKAP5, DRG1, PPIA, CSK, RBBP4, PRPF3, SMU1, NOLC1, ABCF2, SF3A1, GTF2B, CCN6, FNBP4, EIF3G, SP110, ARAF, POLR2A, KHSRP, PBRM1, EEF1A1, RTRAF, MTREX, DDX21, ARPC3, ELP1, NOB1, KRIT1, HNRNPU, SLU7, AIMP2, SMC3, IKZF1, SNX2, CCNK, MTSS1, RBM14, NXF1, GLYR1, KIF4A, SAFB2, PSIP1
Column: NIHMS1523943-supplement-Sup_Table_2.xlsx-All_data-Unnamed_1
Caption: phospho-substrates from cell lysates and performed quantitative mass spectrometric analysis (Supplementary Fig. 3 and **Supplementary Table 2**)

Genes (702): EHMT2, DDX18, TMC5, HABP4, NASP, MPRIP, CXXC1, TBL1X, ALG1, DHX9, MIER1, NCBP1, TBL3, CTDP1, WNK3, RPL14, RBP2, ESPL1, PKN3, STRBP, NXF1, ELAVL1, SMU1, PURB, NIPBL, AURKB, IMP3, PPIH, KNG1, GRIK2, ITIH2, CUL4B, CUL9, WDR5, NPM1, BANK1, SKP1, MTF2, MTSS1, NUP43, GNAI3, FUS, CPSF7, ILF3, KDM1A, PCIF1, LIMD1, LRRN3, IKZF1, BCAS2, LUC7L, GDF15, PRDX2, CIITA, CIRBP, GLRX3, CPSF1, SUMO1, UTP15, CCNK, RYR1, ARPC2, POLR2A, ATRX, LSM8, DUS2, TTPA, THOC1, PSPC1, UCN, BRMS1, SMC1A, FRY, CIAO3, EHD1, PTBP1, NUP35, TAF10, EEFSEC, MED10, DDX27, MBNL2, PIGO, CDC40, STRN, CREB1, DZIP1, PALMD, AATF, PPIL2, CPSF2, PPIG, BANF1, NOC4L, NCKAP1L, NGDN, MRE11, YLPM1, EEF1B2, TAF9, WDR1, LEO1, RIMS1, RGS5, GAR1, SRSF2, CWC15, SDHA, ELF4, FNBP1, CETN3, ISY1, HNRNPC, WDR75, SF3A1, CTR9, TAF5, CWC22, ZNF592, NOL11, MARK1, PPIL3, PCSK9, DNMT1, EEF1G, IKZF3, RCC2, SPAG5, OGT, SKIC8, EEA1, CBX5, SRSF4, POLR2D, DDX24, RFC2, RRP1, BMI1, MEPCE, HDAC2, MBD2, NOL7, SRSF6, PLD4, CSK, RRS1, MED22, THOC3, HMCN2, ADAM12, POLR2C, GTSE1, PABPN1, NEDD8, KRT7, TRIP12, PDS5B, SP100, ABCA3, MYH11, SP110, RGS11, CBX3, SATB1, RAP1B, AP1S2, SNRPD3, ARPC5, RSRC2, IRAG2, ASF1B, SNRPA, S1PR5, PAF1, LMNA, UPF1, TPM3, WDR82, HNRNPD, SYNJ2, SRRM2, THOC7, PLD3, ABI1, DCP1A, STRN3, SF3B6, LBR, PRPS1, UTP6, BCL7B, TYRP1, KEAP1, DDX46, MEAF6, SF3A3, EMC10, H2AX, WBP11, HSPA9, NUP50, PMF1, ALYREF, HMGA1, LRP1, KCNV2, PPP1R12A, NOP9, SF3B3, GID8, SUPT5H, PRSS8, TTF1, FXR1, CMYA5, SNW1, EEF1D, SUN2, PHF5A, CHERP, PSMD2, BIRC6, POLR2L, IFRD1, EEF2, ADGRV1, NFYC, CD2AP, INTS14, CRLS1, CPSF4, CUX1, AKAP8, PQBP1, TAF7, WDR18, SAP18, EIF3I, CCN6, MFAP1, GTPBP4, FLRT1, TANC1, SIKE1, PTMA, AMOT, MTPN, ATF7IP2, RPN1, MOB4, TMC3, WNK1, WIPF1, GFPT1, DDX10, EED, FN1, RALY, LSM2, WDR43, ZDBF2, MYO1C, PMPCB, KHSRP, MYH10, PEX6, RBM14, DBNL, SNRPD1, IWS1, CAP1, KPNB1, TMOD2, NCBP3, KAT7, RSBN1, PLEC, NOL6, SUPT6H, DEK, GSTP1, TERB1, LARP1, NRF1, HBE1, FMR1, APC2, PRDX1, SBSN, SF3B1, BLVRB, PCBP2, TPR, RPRD2, WWC2, SMC3, PPIB, HDAC1, RFC3, ENY2, PIR, MYO1F, TOP2A, PPIE, SPTLC2, LTBP2, STAG1, AQR, HNRNPM, BUB3, FUBP1, SIVA1, DACT3, CSTF1, SPAG1, LRFN2, ESF1, TICRR, IGF1R, UBL5, RUNX1, DDX41, PRPF19, SETD2, MYEF2, RBM17, SPEG, THOC5, RAB35, PGAM1, MTA2, DNA2, U2AF2, SAFB2, SUDS3, CMTR1, U2SURP, DHX15, RBM7, PAX5, POLR2G, U2AF1, SSRP1, THADA, MED21, PALB2, BAG2, PCBP1, MATR3, REPS1, NOL10, ARF1, TMEM121B, SRSF7, PRMT1, SLU7, EDC4, H2AZ2, SET, NUCKS1, CCAR1, GCN1, FAT4, ARPC4, ALDH5A1, CAAP1, NXT1, BCL9, SON, POLDIP3, MIF, TET3, EEF1A1, RIDA, HKDC1, RBM39, BSN, LACTB, CSTF3, RACK1, MYL4, BUD13, RAN, PCNA, NAT10, MAK16, SDC3, RAD21, FLNA, DYNC2I1, WDR3, RNPS1, BCL7A, TAF12, RCC1, CETN2, MACF1, CDR2, MAU2, HADHA, ASH2L, CTBP1, PUF60, RBM8A, SRRM1, RRP8, SCN8A, RPA2, CFDP1, SRSF3, TRIOBP, SMNDC1, HNRNPU, PCLO, WDR33, FGF2, PALM3, CAPZB, PPIA, MED24, FBF1, BAZ1A, PWP2, BRD7, NCBP2, TRA2A, LSM3, TPM4, G3BP2, ATP9A, RBM4, ATM, HMGN2, TCTN1, NOP16, NUP85, CROCC, PML, RIOX1, KIF3A, NRROS, EIF3L, PCNT, ARPC3, RBM25, SEC13, UTP23, LSP1, MPHOSPH10, MED4, MCM7, PSIP1, NFYB, TFEB, PRR12, TAF6, SDK1, DPY30, GNAI2, NUDT21, POLR2B, NUP62, CSTF2, CDC5L, COTL1, HCN1, TCHP, EBNA1BP2, HNRNPL, FANCF, ELF2, NRK, HDAC5, PDE3A, IFT56, NUP98, PPIL1, POLR2J, C1QBP, KIF17, MAP1A, SRRT, ACAA1, MED11, LDHA, RBX1, G3BP1, PARN, DCPS, PLRG1, SNRPD2, KMT2D, AXIN1, TCEA1, BRWD3, GAS1, DOCK2, TRIM28, OLFM1, DDX21, PPP1CB, ELOB, DDX3X, KIFC1, UBE2I, LSM7, DOCK8, NPM3, DCTN1, THOC2, NHP2, NDE1, TROAP, CPSF6, MYH9, KRI1, EDC3, RBM5, CEBPZ, SZT2, HNRNPK, NPHP3, EGR4, MCM6, HCLS1, PKP4, WDR12, MT-CYB, PER1, NLRP5, CSMD3, BCL7C, MYL9, NUP88, MBD3, PABPC1, EIF3D, PPWD1, GRWD1, SPTA1, CSPG4, DKC1, TRIM24, ILF2, SYF2, UBTF, OSBP, EP400, ADD1, NOL8, CPSF3, NONO, LRP6, PRSS2, DDX5, CREG1, UBN2, EOMES, MAF, TAF5L, LAMA1, MTCL3, NOP56, TLL2, NUP93, COX5B, NUP42, SF3B5, CCAR2, SRPK2, LARP7, FRG1, PARP1, HEXB, PPP1R3A, EWSR1, CCT6A, EHBP1, GUF1, NUP37, TMOD3, KMT2A, AFF4, BOP1, PHB1, CELF2, ACTB, RAC2, MED8, INTS10, ANK2, PA2G4, ALDH2, ACTN4, UBR5, RBBP7, CCDC88A, PTPRB, SRSF5, TRA2B, NSL1, HNRNPF, HYDIN, TKT, MDM4, NEK1, TAF8, RBBP5, PRC1, GNL3, PHF6, HINT1, NIP7, ASPM, GRM6, XAB2, IBTK, SOX4, NCOA5, HSPA5, MPDZ, SND1, NCOR2, GBP4, ADRM1, RBM3, SUMO2, PWP1, NVL, ROBO3, NOP58, PRPF31, BRD8, THOC6, MYLIP, PEAK1, ERH, SF3A2, SMARCB1, PHF20, PTPRU, NOP10, STAG2, XYLT1, POLR2I, CCM2, ADNP2, DPP9, VPS54, UTP3, SVOP, CKAP5, SF3B4, CLIC1, LSM5, TNKS2, RBM34, STRAP, PPP1CA, DDB1, RBBP4, LRCH1, MYO1G, DNPEP, SIPA1, NLGN4X, RBM10, DAXX, LSM6, GPX1, PDIA3, TLN1, BRD2, ZC3HC1, EAF2, DDX1, CCNL2, MISP, EIF3H, PTBP3, SURF6, MCM3, MYO5A, POLR1C, BHMT, LAMA3, CNTD1, GPSM3, MYL6, GKAP1, LMNB2, DDX17, MYH14, PCNP, WDHD1, CBX1, TAF4B, AMPD2, NLRP6, SCN2A, NCOA2, PBDC1
Column: NIHMS1523943-supplement-Sup_Table_1.xlsx-All_data-Unnamed_1
Caption: NBCs and GCBCs, followed by a quantitative mass spectrometric assay (Supplementary Fig. 3 and **Supplementary Table 1**)

Genes (49): PMF1, SEC13, ELOB, HABP4, NCOA5, NPM3, RFC3, MAK16, GRWD1, PSMD2, HYDIN, TKT, NUP93, CMYA5, MCM7, CCM2, NXT1, BAG2, NGDN, PPP1CA, DDB1, TYRP1, POLR1C, BUB3, FBF1, OGT, RBM4, BRD7, WDR12, LEO1, GID8, NUP42, NUP43, PUF60, CUL4B, ELF2, MED8, C1QBP, IFT56, RBM10, REPS1, RRP1, TBL1X, EIF3I, CWC15, CTBP1, ARF1, PLD4, DDX10
Column: NIHMS1523943-supplement-Sup_Table_1.xlsx-GC_T0-protein_name
Caption: NBCs and GCBCs, followed by a quantitative mass spectrometric assay (Supplementary Fig. 3 and **Supplementary Table 1**)

Genes (32): CIRBP, STRN3, SPAG1, NAT10, HMGN2, MAF, DDX24, PRPS1, PABPC1, PPWD1, NUP37, TMOD2, DDX18, EHMT2, GKAP1, HNRNPL, MTPN, DCP1A, KMT2A, RBM39, PALM3, GCN1, PRDX1, TRIOBP, NCOA2, TPR, CEBPZ, DACT3, SRSF7, MTA2, EEF2, LSM7
Column: NIHMS1523943-supplement-Sup_Table_1.xlsx-GC_T5-protein_name
Caption: NBCs and GCBCs, followed by a quantitative mass spectrometric assay (Supplementary Fig. 3 and **Supplementary Table 1**)

Genes (70): UTP3, RAB35, SVOP, NEDD8, LUC7L, SCN8A, RAP1B, NASP, FAT4, PPP1CB, EEF1G, KPNB1, BCL7A, CHERP, AATF, SIVA1, EIF3H, CBX5, CCN6, PCIF1, RBM3, MTF2, CSK, PCNP, TBL3, NVL, G3BP2, NOC4L, HADHA, DDX3X, DEK, PHF6, MED21, FXR1, TAF4B, HEXB, RACK1, PA2G4, MBD2, PSIP1, GRIK2, THOC2, DOCK8, RUNX1, LRCH1, IRAG2, PRR12, PGAM1, PAX5, BSN, RBM34, PCNT, EEF1A1, ASF1B, EED, STRAP, BANF1, PCNA, AURKB, CSPG4, NUP50, RBBP7, RFC2, GFPT1, TNKS2, AQR, CELF2, RBM14, MTSS1, FMR1
Column: NIHMS1523943-supplement-Sup_Table_1.xlsx-GC0_GC5-protein_name
Caption: NBCs and GCBCs, followed by a quantitative mass spectrometric assay (Supplementary Fig. 3 and **Supplementary Table 1**)

Genes (42): CDC5L, DNMT1, EIF3L, SPTA1, SIKE1, ELAVL1, RNPS1, MOB4, WWC2, MEPCE, TCHP, CBX1, HNRNPK, RPN1, PAF1, DOCK2, KAT7, TPM4, KIF17, GTPBP4, SRSF5, SMC3, NEK1, SPEG, UBR5, TPM3, GAR1, TAF7, ACAA1, FNBP1, HSPA5, LMNA, TMOD3, NUP85, LSM5, UBE2I, LSP1, UBN2, KEAP1, SND1, GPX1, BCL7C
Column: NIHMS1523943-supplement-Sup_Table_1.xlsx-N_T0-protein_name
Caption: NBCs and GCBCs, followed by a quantitative mass spectrometric assay (Supplementary Fig. 3 and **Supplementary Table 1**)

Genes (19): NOP58, MED22, ADD1, RBM17, DDX17, ARPC2, TRIP12, KIFC1, PHB1, NLGN4X, CD2AP, MYH10, SATB1, SP100, EOMES, FN1, ARPC4, ABCA3, ARPC5
Column: NIHMS1523943-supplement-Sup_Table_1.xlsx-N_T5-protein_name
Caption: NBCs and GCBCs, followed by a quantitative mass spectrometric assay (Supplementary Fig. 3 and **Supplementary Table 1**)

Genes (30): CIITA, LMNB2, LAMA3, NOL8, ROBO3, SPTLC2, TRIM24, MYL9, THADA, RIDA, TTPA, PALMD, BMI1, MYH9, PML, MYH14, DYNC2I1, CROCC, SRSF4, TET3, NCKAP1L, MYL4, DPP9, PEX6, LACTB, BANK1, GBP4, BRD2, CXXC1, NCBP3
Column: NIHMS1523943-supplement-Sup_Table_1.xlsx-N0_N5-protein_name
Caption: NBCs and GCBCs, followed by a quantitative mass spectrometric assay (Supplementary Fig. 3 and **Supplementary Table 1**)

Genes (44): ITIH2, INTS14, EWSR1, NFYB, MAP1A, AXIN1, CIAO3, TTF1, NUP62, NSL1, NUP88, PLD3, SKIC8, NFYC, CUX1, IWS1, SYF2, CETN3, CFDP1, CTR9, WDR1, PPIB, SDK1, ANK2, KNG1, NDE1, MISP, G3BP1, FANCF, ZDBF2, MACF1, MPHOSPH10, CREG1, RCC2, PPIA, TCEA1, GRM6, FUS, MED11, MTCL3, TCTN1, ESPL1, MYEF2, SMC1A
Column: NIHMS1523943-supplement-Sup_Table_1.xlsx-N0_GC0-protein_name
Caption: NBCs and GCBCs, followed by a quantitative mass spectrometric assay (Supplementary Fig. 3 and **Supplementary Table 1**)

Paper: PMC6724213
